Gene lists read by software from the paper's tables and supplementary files (Rummagene). Names were converted to human gene symbols, whatever the organism studied; row order is not kept.

Genes (17): AKR7A2, CAPZB, CDK11A, EFHD2, EIF4G3, GNB1, ICMT, MAD2L2, MRTO4, PARK7, PRXL2B, RER1, SDHB, SLC25A33, SRM, TARDBP, UBIAD1
Column: 41408_2023_863_MOESM5_ESM.pdf-0-SSU72
Caption: expression signature of genes co-expressed with RAD51B across single KBM7 cells (“Methods”, Supplementary Table **4**)  Supplementary Table 4

Genes (17): ANP32E, ARL6IP1, BUB3, CALM2, CDKN3, CENPW, CKS1B, DTYMK, H2AX, H2AZ1, HMGN2, HSP90AA1, MAD2L1, NUCKS1, RAN, SPC25, TSPO
Column: 41408_2023_863_MOESM5_ESM.pdf-0-TUBB4B
Caption: expression signature of genes co-expressed with RAD51B across single KBM7 cells (“Methods”, Supplementary Table **4**)  Supplementary Table 4

Genes (443): ABCB9, ABRACL, ACSM2A, ACSS1, ACTA1, ADAD2, ADCY4, ADCY9, ADD3, AGAP2, AKT1S1, AMDHD1, AMMECR1L, ANKHD1, ANKHD1-EIF4EBP3, ANKRD35, ANKRD55, APOBEC3D, APOL5, ARHGAP11A, ARHGAP11A-SCG5, ARHGAP17, ARHGAP33, ARHGAP35, ARHGEF15, ARL11, ARPC1B, ARPIN, ARRDC3, ASAP1, ASF1A, ASF1B, ATAT1, ATP5MC3, ATP6V1B1, ATP6V1E2, ATP8A2, B3GALT4, B3GAT2, BAX, BECN2, BIK, BIRC3, BLOC1S3, BRINP1, BTBD9, C12orf43, C14orf39, C3orf70, C6orf132, C6orf136, C6orf58, C8G, CABIN1, CACNA2D2, CACNA2D4, CACNG5, CACNG8, CACYBP, CAMP, CASP5, CASTOR2, CC2D1A, CCZ1, CCZ1B, CD1E, CD52, CD72, CEP70, CERS1, CERS6, CFAP184, CHMP4A, CHRNB1, CHST3, CILP, CITED1, CKMT2, CLDN1, CLEC14A, CLEC18A, CLEC18B, CLEC18C, CLIC1, CLUH, CNNM2, CNTD1, COL8A2, CPA1, CPNE2, CPNE9, CREB5, CRYBB2, CSNK1E, CTPS2, CYP2U1, DEFB127, DEFB4B, DEPDC5, DGAT2L6, DHRS12, DMC1, DRC7, DUOX1, DYNAP, ECI1, EFCAB3, EHD3, EIF2AK3, ELAVL1, ELF4, ELOVL6, EMILIN1, EMILIN2, EMX1, ENO4, EOGT, EPCAM, EPM2A, ERVFRD-1, ESRRA, EVL, FAM110B, FAM120B, FAM135B, FAM168A, FAM170B, FAM24B, FAXDC2, FBXL4, FBXO40, FCRL1, FCRLB, FIBCD1, FJX1, FMNL3, FNIP1, FOXQ1, FRAT1, FREM1, FREM3, FUCA2, GALNTL6, GALP, GBA1, GBP2, GCNT2, GDF15, GDF5, GFOD2, GIPC1, GJC1, GLTP, GLYATL1, GNAI1, GNAS, GNAT1, GNB2, GNRHR, GOLGA1, GOLM1, GPAM, GPAT4, GPD1L, GPNMB, GPR146, GPR15LG, GPR171, GPR174, GPR3, GPR45, GREB1L, GRIK1, GRIN2B, GZF1, H2BC3, HELZ, HHEX, HMGCS2, HMSD, HORMAD1, HOXA4, HOXD13, HOXD9, HRCT1, HSD17B7, HSFY1, HSFY2, HTR2B, IFNA7, IFRD1, IGSF22, IHO1, IQCH, IRGM, ITFG2, ITGB1BP2, JAG2, JAGN1, JAZF1, JDP2, KCNH5, KCNN3, KCNQ2, KCNS3, KDM5C, KHK, KICS2, KLF11, KLF13, KLHDC8B, KLHL38, KMT2C, KPTN, KRT74, KRT9, KRTAP9-1, LCE3C, LCE6A, LDLRAD4, LEMD1, LIM2, LIPK, LMTK2, LOXL3, LRIF1, LRRC8A, LSS, LTB, LYST, MAP7, MAPK8, MAPK8IP2, MAPKAPK2, MAT2B, MCUB, MDK, MEOX2, MGAT3, MID1IP1, MISP, MLEC, MMP27, MOB1B, MON1B, MORN3, MPC2, MR1, MRO, MTCL3, MTMR11, MTNR1B, MYDGF, MYO15A, MYOZ3, MZT2A, MZT2B, NAIF1, NAV3, NFATC3, NKIRAS2, NMI, NPRL2, NPRL3, NPVF, NQO2, NTMT1, OBP2B, OLFM2, OPN1LW, OPN1MW, OPN1MW2, OPN1MW3, OR10G8, OR10R2, OR1M1, OR51I1, OR52E4, OR52N4, OR5D16, OR6A2, OSGIN1, P4HA3, PABPC5, PAQR3, PAQR5, PAQR8, PAX3, PCDHB4, PCDHGB5, PCSK1, PDGFB, PDHA1, PIP5K1B, PKD1, PLK3, PLLP, PPARGC1B, PRDX3, PRIMA1, PRKCH, PRKX, PRND, PROCR, PRR14L, PRRC2A, PRRG2, PRSS22, PSG8, PTGDS, PYDC2, QRFP, R3HDM2, RAB5B, RAB8B, RAPGEF4, RASGRF1, RBP7, REEP3, REP15, RFX4, RGS13, RHBDL2, RIMBP3B, RIMBP3C, RMC1, RNASE1, RNASE3, RPS4Y1, RTL1, RXFP1, S100A13, SACK1G, SALL2, SAYSD1, SEC14L3, SEMA6B, SERPINA1, SESN2, SETD1B, SHFL, SIAE, SIPA1L1, SKP2, SLC17A9, SLC1A6, SLC22A4, SLC25A11, SLC25A2, SLC25A28, SLC25A29, SLC30A1, SLC30A3, SLC35B2, SLC35C1, SLC38A11, SLC6A17, SLC9A1, SMOC1, SMYD4, SNX33, SORCS2, SORD, SOX21, SPATA2, SPATA31F1, SPDYA, SPIB, SPRY2, ST3GAL4, ST3GAL6, STIM1, STOM, SUFU, SUPT20HL1, SYNDIG1L, SYNE3, SZT2, TAC1, TAOK1, TARBP1, TAS1R1, TAS2R19, TBC1D10A, TBX20, TCAIM, TDRD9, TDRKH, TFF3, THYN1, TIA1, TIGIT, TLE6, TLR5, TMEM102, TMEM116, TMEM120B, TMEM250, TMEM33, TMEM64, TMEM79, TMEM94, TMOD2, TNFSF13B, TOB2, TOX2, TPTEP2-CSNK1E, TRIB2, TRIM64, TRPC1, TRPM1, UBE2D4, UBN1, UBN2, UBP1, UGCG, UGT2A3, ULK3, UNC5B, UROC1, USP51, VRK2, VWA7, WHRN, WNK4, WSB1, YPEL4, ZBTB22, ZC3H12C, ZCCHC14, ZFP3, ZMIZ2, ZNF224, ZNF226, ZNF23, ZNF503, ZNF608, ZNF664, ZNF716, ZNF778, ZNF800, ZSCAN32, ZYG11B
Column: 41408_2023_863_MOESM4_ESM.pdf-562-PEPD
Caption: genome-wide CRISPR-Cas9-mediated knockout screens in haploid and diploid KBM7 cells (Fig. 4c, Supplementary Table **3**)  Supplementary Table 3

Genes (448): ABHD10, ACAP2, ACP3, ACSM1, ADAM11, ADCY7, AK5, ALDH1L2, AMER1, AMY2A, ANKAR, ANKRD13B, ANKRD34C, ANPEP, AP3B1, AP4M1, APLP1, APOBEC4, APOL4, ARHGAP25, ARHGAP8, ASGR1, ASL, ASXL2, ATL1, ATP1A3, B3GALT5, BATF3, BIVM, BLCAP, BLOC1S6, BSX, C11orf21, C11orf98, C6orf141, C6orf52, CACNA1S, CACNG4, CAND2, CAPZA2, CARD16, CARD6, CASP8, CATSPERH, CAVIN1, CCDC177, CCDC18, CCDC66, CCDC71, CCDC88A, CCNI, CD300LF, CD5L, CD74, CD8B, CDC14B, CDCA3, CDCA5, CDK18, CDK5RAP1, CDKL4, CDKN2C, CDO1, CELA3B, CEP19, CFAP221, CFAP74, CFC1, CGRRF1, CHRM1, CHST15, CLEC9A, CLTCL1, CMC2, CMTM1, CMTM8, CNPY2, COL13A1, COPG2, COX7A2, CPE, CPS1, CPSF4L, CREB1, CRYBB3, CRYGD, CT45A10, CUL9, CXCL13, CXXC5, CYB561D2, DACT2, DCAF12L2, DENND11, DENND5A, DHRS4L2, DHRS7, DISP1, DMRT3, DMRTB1, DNAI7, DNAJC4, DNTT, DPEP2NB, DPF3, DPY19L2, DUSP28, DYNLT4, EID3, ELOVL3, EML1, EML6, ENDOG, ENOPH1, ENPP1, EPHA4, EPOP, ERGIC1, ETV3, FABP6, FADS1, FAM151B, FAM156A, FAM156B, FAM170A, FAM181B, FAM222A, FAM237A, FAM43A, FBLN7, FBRSL1, FEZ2, FIBP, FILIP1, FLACC1, FLNB, FOXE1, FYN, GBA2, GFRA3, GH2, GJB2, GLDN, GMCL1, GMNC, GOLGA4, GPR161, GPR32, GPR50, GRID2, GUCA1A, GZMM, H1-10, H1-2, HAP1, HP, HPGDS, HPS5, HSPA12A, HYAL3, HYAL4, IDE, IDS, IFNAR2, IKBKE, IL17RB, IL21R, IL23R, IL36B, INSM1, IQCF6, IQGAP2, IRS4, JMJD7-PLA2G4B, KANK1, KCNH4, KCTD13, KCTD15, KDM4D, KLHL28, KLK4, KRTAP5-1, KRTAP5-3, KRTAP6-1, KRTAP9-2, L1TD1, LAPTM5, LBHD1, LCA5L, LEAP2, LEKR1, LETMD1, LGALS12, LGI2, LPAR6, LRFN5, LRP5, LRRC25, LRRC31, LRRC8D, LYRM7, LYZL6, MAG, MAGEA2, MAGEA2B, MAP1A, MAPKAPK3, MARVELD3, MCEE, MELK, MGAM2, MICA, MLLT10, MOG, MOSPD2, MTA3, MTMR1, MYOD1, NBPF4, NBPF6, NCF4, NCKAP5L, NEFL, NF2, NGF, NKG7, NLGN3, NMBR, NME1-NME2, NME2, NME3, NPEPPS, NPTX1, NRXN1, NUDT19, NUDT9, NXPH3, NYAP1, OGN, OPALIN, OR10A7, OR13A1, OR13C4, OR13C5, OR13H1, OR2B6, OR2M7, OR4A15, OR4N5, OR51B6, OR52I1, OR52K1, OR56B4, OR5T2, OR7C1, OR7G3, OR8J1, OR9I1, OSCAR, OTULINL, P2RX5, P2RY13, P3H1, PACSIN2, PALM2AKAP2, PANX2, PAQR9, PARM1, PCDHB10, PCDHB5, PCOLCE2, PDE1B, PDE4A, PDE6C, PERP, PFKFB4, PGGHG, PGM5, PIGY, PITPNM3, PIWIL2, PLEKHG4, PLEKHM3, PLGRKT, PLPP2, PNPLA2, PNRC1, PODNL1, POGLUT1, PON2, PRELID3A, PRKD3, PRMT7, PRODH2, PROKR1, PRR16, PRR5-ARHGAP8, PRXL2C, PTCH2, PTMA, PTPRCAP, PTPRK, PTPRN, RALB, RAPGEF3, RASD2, RBM20, RDH11, REV1, RGS17, RGS21, RHBDL3, RIMBP3, RNASE9, RNF34, ROPN1L, RPRM, RSRP1, RTL10, RXRA, RYK, S100Z, SACS, SCAND1, SCGB1D1, SCGB1D4, SDC4, SDS, SENP5, SERPINA5, SERPINB7, SERTAD3, SEZ6L2, SH3RF2, SIGLEC7, SLAMF6, SLC35D2, SLC35F3, SLC4A10, SLC8A2, SLCO1A2, SLFN14, SNAI3, SNX14, SOX10, SPACA1, SPANXB1, SPANXN2, SPARC, SPATA18, SPINT2, SRC, SRGAP2, SRGAP2B, SRGAP2C, ST3GAL5, STAP1, STARD3NL, STATH, STEAP1, STK3, STXBP5L, SVOPL, SYNPR, SYT8, TAAR6, TAF4B, TAPBP, TBC1D2, TBC1D21, TBC1D23, TBX18, TBX3, TBXT, TCHP, TEC, TFCP2L1, TGFB1I1, TGIF1, TGM4, THBD, TICAM2, TIGD1, TIGD5, TLR2, TM9SF1, TMC4, TMED7-TICAM2, TMEM101, TMEM14A, TMEM220, TMEM31, TMEM35A, TMEM47, TMEM52, TMEM68, TNFRSF9, TOP3B, TRDMT1, TRPM3, TRPM4, TRPT1, TSPAN6, TSSC4, TTC19, TUSC1, TUSC3, UAP1L1, UBE2C, UBE4A, UNC80, USP17L1, USP17L4, USP28, USP47, USP53, VCAM1, VEGFD, VIP, VKORC1L1, VSIG4, VWA3A, WDR11, WTIP, XK, YBX2, YIPF4, ZBTB20, ZC3H12B, ZFYVE28, ZIC5, ZMAT3, ZMYND15, ZNF157, ZNF202, ZNF230, ZNF233, ZNF274, ZNF282, ZNF587B, ZNF628, ZNF652, ZNF662, ZNF783, ZNF793, ZNF865, ZSCAN20, ZSWIM2
Column: 41408_2023_863_MOESM4_ESM.pdf-563-HPS3
Caption: genome-wide CRISPR-Cas9-mediated knockout screens in haploid and diploid KBM7 cells (Fig. 4c, Supplementary Table **3**)  Supplementary Table 3

Genes (433): AARD, ABCA1, ABCA2, ABCA6, ABTB3, ACHE, ACTR3C, ADD2, ADGRF1, AGBL1, AGL, AHSP, AJAP1, AKAP4, ALPK2, AMZ2, ANKRD18B, ANKRD36, ANO5, APBA2, APBB1IP, APLNR, APOO, ARB2A, ARFGAP1, ARHGAP19, ARHGAP27, ARHGEF25, ARHGEF5, ARL16, ARL5C, ARL6IP4, ARL6IP6, ARPIN-AP3S2, ARRDC1, ASB6, ATCAY, ATF5, ATPAF1, ATXN3L, BBIP1, BBS5, BCL6B, BCL7C, BEX5, BPIFB3, BRD10, BSND, BSPH1, BTN2A1, C15orf61, C17orf78, C19orf44, C1QA, C1QTNF5, C1orf52, C20orf141, C22orf39, C4BPB, C4orf36, C5, CAPRIN2, CARNS1, CARTPT, CBLN2, CBX4, CCDC34, CCDC39, CD1D, CDH13, CDON, CEP128, CEP192, CEP89, CFAP91, CFC1B, CIMIP6, CIPC, CLCN6, CLIC6, CLIP3, CMPK2, CNOT12, CNR2, CNTNAP5, COX8A, CPN1, CPNE8, CPXM1, CREBRF, CSNK2A2, CYB5R1, CYFIP2, CYP26A1, CYP2J2, CYP4F8, CZIB, DCAF4L2, DCAF8L1, DDI2, DDIT4L, DDT, DDTL, DEFB118, DENND2B, DHH, DIP2C, DKKL1, DNAAF2, DNAJB5, DNM3, DNPH1, DPP9, DRG1, DSG3, DUSP22, ECI2, EGFL6, EMD, ENDOD1, EPHA10, EPOR, ERC2, EVPLL, EYA1, FAM114A1, FAM241A, FASN, FBXL13, FBXO21, FBXW5, FCMR, FGF6, FGFRL1, FOLR3, FOSB, FSBP, FSTL4, FZD6, FZD7, FZD8, GAD2, GALNT18, GIT2, GLOD4, GLT8D1, GOLM2, GPR157, GPR180, GPR75-ASB3, GPR87, GRAMD1C, GRIFIN, GRIK3, GRIN1, GTSF1, H2AC1, HABP4, HARBI1, HBG1, HBG2, HEG1, HEMGN, HGF, HHIPL1, HLA-DQB1, HNF1B, HOXA7, HSD17B11, HSPA1L, HTR3D, HUNK, IFI44L, IFNGR2, IFT52, IFT88, IL13, IL20, IL26, IL27, ILRUN, INAFM1, INHBE, INSIG1, INTU, IPO4, IQCF2, ITGAL, KBTBD3, KCNE1, KCNN2, KCTD17, KCTD8, KDELR3, KDM1B, KIAA0513, KIAA1958, KIF26B, KLHDC1, KLHDC7A, KLHDC7B, KLHL26, KLHL33, KRCC1, KRTAP10-11, KRTAP6-3, KRTAP9-3, KRTAP9-7, LCN15, LDLRAD2, LEP, LGALS9, LHFPL3, LINC02210-CRHR1, LIPA, LIX1, LPO, LRRC39, LRRC59, LRRC61, LRRTM1, LRSAM1, MAGEC3, MAGIX, MAP3K7CL, MAP4, MAPDA, MAPK8IP1, MAPK9, MAS1, MBP, MCTP1, MDP1, MEIS3, METTL9, MFRP, MGST3, MORC3, MRFAP1L1, MS4A12, MSANTD4, MSRB1, MYO5C, MYOM2, NAA60, NDST2, NEFH, NEIL1, NEK6, NEMP2, NES, NEUROG1, NHERF2, NID2, NLGN2, NME5, NMNAT3, NOD1, NOTO, NOX4, NPY5R, NR0B2, NRL, OCM, OLFML2B, OR11H6, OR2A1, OR2A25, OR2AG2, OR2G2, OR3A2, OR3A3, OR51D1, OR5B2, OR5M9, ORM1, OSBPL3, OSTM1, P2RY4, PAFAH1B3, PAPSS1, PAQR6, PBXIP1, PCCB, PCDHGA12, PDE5A, PGRMC2, PHC1, PHF7, PIEZO1, PKP2, PLEKHO1, PM20D1, PMAIP1, PPM1F, PPP1R3E, PPP1R9B, PPP2R5C, PRKD2, PROM1, PROS1, PRUNE2, PTGER3, RAB3IL1, RABGAP1L, RABL6, RALGPS1, RAPSN, RBM3, RDH12, RFPL4B, RHOG, RNASE13, RNF187, RNF208, RNF213, RNF7, RPGRIP1L, RPRML, RSBN1L, S100A2, S100A3, SAMD3, SCARB1, SCGB1D2, SCGB2A2, SCP2D1, SDF2L1, SDR9C7, SELENOK, SERPINC1, SH3TC2, SHE, SHISA5, SIGLEC1, SLC15A1, SLC2A3, SLC39A3, SLC50A1, SLC7A11, SLN, SMAD9, SMUG1, SMYD3, SNX1, SP110, SPART, SPATS2L, SPINT3, SPMIP3, SQLE, SRD5A2, ST6GALNAC2, ST8SIA1, STIP1, STX12, STX1A, SYCN, SYN1, TAF7L, TANK, TBC1D24, TBX10, TBX19, TEPSIN, TEX264, TEX46, TGIF2LX, THEM5, THSD4, TIPE1, TJP3, TMEM61, TMEM86A, TMEM98, TMTC3, TNFAIP1, TNK2, TNKS2, TNS3, TP53I11, TRIM5, TRIM6, TRIM66, TRPC4AP, TSPAN15, TTC8, TUBB4A, TULP1, TYW1B, UBD, UBE2B, UBE2D1, UBE2U, UGT1A4, UGT2B17, ULK1, USP17L3, USP17L8, VAV1, VGF, VIM, VSX2, WDR45B, WDR90, WFDC10B, WNK2, WNT11, WNT5A, XKR7, YIPF3, ZBTB8A, ZFP69B, ZIC2, ZMYM5, ZNF100, ZNF263, ZNF30, ZNF385B, ZNF404, ZNF430, ZNF440, ZNF45, ZNF576, ZNF589, ZNF600, ZNF660, ZNF705G, ZNF711, ZNF729, ZNF732, ZNF853, ZSWIM1
Column: 41408_2023_863_MOESM4_ESM.pdf-564-SLC35D1
Caption: genome-wide CRISPR-Cas9-mediated knockout screens in haploid and diploid KBM7 cells (Fig. 4c, Supplementary Table **3**)  Supplementary Table 3

Genes (438): ACAN, ACER2, ACOT4, ACTL6B, ACTMAP, ADA2, ADAM10, ADAM22, ADGRE1, ADGRF3, ADGRL3, ADH4, AFDN, AGMO, AICDA, ALDOB, AMOTL1, ANGEL1, ANGPTL4, ANGPTL6, ANGPTL7, ANKMY1, ANKRD44, ANKRD50, ANKRD9, ANKS3, AOPEP, APOB, ARHGAP6, ARHGEF10L, ARL5A, ARL5B, ARL6, ARL8A, ASB16, ASB2, ASIC3, ATP5MC1, AZIN2, B3GALNT1, B3GNT6, B4GALT7, BCL2A1, BEND7, BGN, BLOC1S4, BMAL2, BMF, BNIP5, BPIFB6, BRS3, C11orf42, C11orf68, C15orf62, C1QL1, C1orf174, C6orf89, C9orf72, CACNA1E, CACNB1, CACNB4, CALHM4, CAPN15, CASP7, CAV1, CAVIN2, CBX2, CBX7, CC2D2B, CCDC144A, CCDC169-SOHLH2, CCDC3, CCL13, CCL22, CCNG2, CCR5, CD276, CD59, CDHR3, CELA2B, CFAP20DC, CFAP45, CFAP53, CFB, CHDH, CHPF, CHRNB3, CHURC1, CIB3, CIMAP1C, CIMAP2, CISD3, CLDN8, CLIP1, CLN6, CNTLN, COIL, CRELD2, CROCC, CRYBA4, CSNK1G1, CYLC2, CYP4V2, CYREN, DAGLB, DCC, DCHS1, DCXR, DEAF1, DEDD2, DEFA4, DKK4, DLL1, DMTF1, DNAH2, DNAJB12, DNAJC5, DNASE1L1, DRC11L, DRD3, DTNBP1, DYNLRB2, E2F6, EDARADD, EFCC1, EGLN1, EIF2AK4, EMC9, ENDOU, EPB42, EPPIN, ERAP1, ERBB4, ERICH2, ERV3-1-ZNF117, ERVW-1, F2R, FAM111B, FAM120AOS, FAM186A, FAM227A, FAM228A, FARP1, FBXO28, FBXO4, FCHO2, FCHSD1, FEM1A, FERMT1, FGF1, FGF20, FGFR4, FMO1, FMO2, FMR1NB, FNDC3A, FOXA1, FOXB1, FOXD1, FOXD3, FOXE3, FPR1, FRG1, FXYD7, GABRB2, GABRQ, GALK2, GARIN2, GCM1, GFRA2, GLTPD2, GML, GPAT3, GPR137B, GPR151, GPR27, GPRIN3, GRAP2, GSDMA, GUCA1B, GUCY1A1, GULP1, HAS3, HEATR9, HIGD1C, HIVEP2, HK3, HLA-DQA2, HMGN2, HOXB5, HSF2BP, HSP90AA1, HTR2A, HYCC1, IFIT1B, IFNA5, IFNLR1, IGLL1, IL22RA1, IL36G, INAVA, INPP4A, INPP5E, IRAK3, IRF4, JMJD7, JUN, KCNG1, KCNS1, KDELR2, KIF16B, KIT, KLF3, KLF6, KLRC4, KPNA6, KRTAP10-4, KRTAP5-7, KSR1, L3HYPDH, LACTB, LAMA5, LATS1, LBX1, LDLRAD1, LEFTY1, LOC102724117, LPIN2, LRP2, LRP8, LRRC1, LRRC74A, LTBP4, LUZP2, MAOB, MAP2K7, MAPK1IP1L, MARCHF1, MATN4, MEP1A, MIF4GD, MIXL1, MMD2, MOGAT3, MORC4, MRC2, MS4A6A, MST1R, MTERF1, MUSK, MYOCD, NAALADL2, NAB2, NETO1, NEURL2, NICN1, NKX2-3, NNT, NOS1AP, NPIPB15, NPY2R, NRGN, NSD1, NUDT7, NUMBL, OCA2, ODF4, OLFML2A, OMD, OR10G7, OR2Z1, OR51I2, OR51V1, OR5A2, OR5P3, OR7G2, OR8S1, OR8U1, OR9A2, OTX1, OTX2, PANK1, PAPPA, PAX2, PDE4DIP, PDP1, PIPOX, PIWIL4, PLEKHF2, PLIN4, PLXNB3, PLXND1, PNPLA4, POU1F1, PPIC, PRAP1, PRPSAP2, PSD, PTPRZ1, PWWP3A, PXDNL, PYCARD, QDPR, RAB35, RABGAP1, RAET1G, RANBP10, RASSF2, RBL2, RBM38, RHOT1, RIC3, RNF151, ROBO4, RPTN, RRAGB, RSAD1, RUBCNL, RUMY3, RUMY4, SAMD13, SAR1B, SCAND3, SCG5, SCMH1, SCML4, SCN1B, SCN8A, SELENOF, SESN3, SETX, SGPL1, SGPP2, SH3BP1, SHOX2, SHPK, SHROOM3, SIGLEC14, SIRPB1, SIT1, SLC14A2, SLC25A25, SLC28A2, SLC30A10, SLC46A2, SLC5A7, SMAD5, SMC1B, SMCHD1, SNRPN, SOX12, SOX3, SPATA20, SPATA31D3, SPATA31D4, SPATA45, SPATA7, SPATC1L, SPDEF, SPIN4, SPINK14, SQOR, SRY, ST13, ST7L, STAT1, STC2, STK32B, STK39, STMN2, STMND1, STPG1, SUMF2, SUN5, SYNPO, TACR3, TATDN3, TBC1D4, TCF23, TDRD5, THAP8, THAP9, THUMPD3, TIMM21, TMC5, TMC8, TMEM106A, TMEM120A, TMEM139, TMEM170A, TMEM187, TMEM269, TMX4, TNFSF12, TNFSF12-TNFSF13, TRAF7, TRERF1, TRIM36, TRIM58, TRIM6-TRIM34, TSLIG3A, TSNAX, TSPAN14, TSR3, TTLL11, TTLL3, TUBA4A, TVP23C, TVP23C-CDRT4, UBE2O, UBE3A, UBR3, UNC45B, USHBP1, USP4, USP40, VASN, VILL, XXYLT1, YIPF7, ZBTB12, ZC2HC1C, ZC3H15, ZCCHC7, ZFAND5, ZIM2, ZKSCAN3, ZKSCAN5, ZNF117, ZNF14, ZNF211, ZNF320, ZNF532, ZNF672, ZNF76, ZNF804B, ZNF860, ZSWIM4
Column: 41408_2023_863_MOESM4_ESM.pdf-565-SLC16A4
Caption: genome-wide CRISPR-Cas9-mediated knockout screens in haploid and diploid KBM7 cells (Fig. 4c, Supplementary Table **3**)  Supplementary Table 3

Genes (441): AACS, ABCA4, ABCA8, ABCC1, ABHD12B, ACP1, ADAM12, ADCY5, ADGRL4, ADISSP, ADM, AGMAT, AGO4, AHSG, AK1, AKR1B1, ANKS1A, ANKUB1, ANP32E, ANTXR2, APCDD1L, APOL3, AQP6, ARRDC5, ARSA, ARSG, ASB3, ASCC1, ATG9B, ATP11B, ATP1B1, AZGP1, BAG1, BAMBI, BCL2L13, BLMH, BMP5, C12orf56, C16orf89, C9orf152, CACNA1G, CACNB3, CAMSAP1, CAMSAP2, CCDC9, CCER2, CCL18, CCNP, CD164L2, CD27, CDH18, CDY2A, CDY2B, CEACAM1, CEACAM16, CELA1, CELF3, CELSR2, CEMIP2, CFAP276, CFAP99, CGN, CHD5, CHST6, CIMAP1A, CIROZ, CLEC4E, CLPS, CLSTN3, CMKLR2, CMSS1, CNFN, CNTRL, COL16A1, COL19A1, CREB3L4, CRTAP, CTH, CTNNA2, CTR9, CTSC, CTSK, CUEDC1, CUX1, CXCL8, DAP, DAZ1, DAZ2, DAZ3, DAZ4, DBH, DCN, DDHD1, DEFB119, DEXI, DGUOK, DLG3, DMRTC1, DMRTC1B, DNAH17, DNAJC5G, DOCK8, DPP10, DRC1, DRD1, DVL3, ECT2L, EEIG2, EGFL7, EGR4, ELOVL2, ENPEP, EPHB6, EPM2AIP1, EPS8L3, EYA2, FAM76A, FAT2, FBXO42, FBXO47, FBXO6, FBXW9, FHIP1B, FIGLA, FLT1, FLT4, FNDC11, FPGT, FSCN3, FSD1, FST, FSTL1, FXYD4, FZD1, G0S2, GALNTL5, GALR2, GAPT, GCNT1, GDF10, GGT1, GIMAP1-GIMAP5, GINM1, GJA3, GLI1, GLRX, GNAI3, GNAQ, GNG7, GOLGA3, GOLGA6L10, GOPC, GPR135, GPR84, GRK6, GSG1L, GUCY2D, H2AP, HAPLN1, HCRTR1, HDC, HLA-E, HLA-F, HOXA5, HS3ST3A1, HSBP1L1, HSPH1, IFNA13, IFNB1, IGHMBP2, IL13RA1, IL2, IL22, IL37, IL6R, INA, INSL6, INSRR, IRF8, IRS1, ITGA6, ITGAV, JCAD, JHY, JUND, KCNH8, KCNJ16, KCTD11, KEL, KLHL29, KRT2, KRTAP4-5, LCE3E, LECT2, LHX2, LHX8, LIPI, LPGAT1, LSAMP, LYRM9, LYZ, MACROD2, MANSC4, MAP3K14, MBD3L1, MBD6, MCC, MEF2A, MEFV, MEIOC, MEP1B, MEST, METTL8, MGAT4A, MGST1, MLIP, MMAB, MMP21, MOSPD3, MPND, MRC1, MREG, MRFAP1, MT3, MTHFSD, MTUS2, MUC16, MYBPC2, NAB1, NACAD, NAXE, NCOR1, NDST3, NEIL3, NIN, NKIRAS1, NKX2-4, NPC2, NPFFR2, NPHP3, NPY, NR5A1, NTHL1, NXPE2, OBP2A, OR13C2, OR2J3, OR2T11, OR4F15, OR51E2, OR51Q1, OR8B3, OR8U3, ORAI1, OSCP1, P3H3, PAQR7, PARP9, PASK, PATJ, PAX9, PCDHB14, PDE3B, PDPN, PECAM1, PER1, PGM2L1, PITPNB, PLA2G3, PLCL2, PLCXD2, PLEKHA3, PLEKHA4, PLS1, PM20D2, PNKD, PNMA3, POLL, PON1, POR, PORCN, PPDPFL, PPP1R15A, PPP2R2B, PPP2R3A, PRAMEF20, PRKACA, PRL, PRLR, PROX1, PRPSAP1, PRR23A, PRRT3, PRRX1, PRSS41, PSPN, PTPDC1, PWWP2A, PXMP2, RAB21, RAB32, RABAC1, RASSF1, RBM47, REEP6, RFTN1, RFTN2, RGS1, RHCE, RND1, RNF112, RNF113B, RNF181, ROBO3, RP1, RRAGA, RRP8, RSPH9, RTL5, S100A9, SAXO1, SCRN3, SCYL3, SELENBP1, SELENON, SENP3, SEPTIN11, SERPINI1, SESTD1, SFT2D2, SGSM1, SH2D3A, SIRT7, SLC25A40, SLC26A4, SLC4A1, SLC8B1, SLCO2B1, SMCO4, SMIM43, SMTNL2, SNTN, SP6, SP9, SPACDR, SPAM1, SPANXN5, SPATA22, SPINT4, SPOCK2, SPP1, SPSB3, SPX, SPZ1, SSR3, SSX4, SSX4B, STAT2, STK10, STXBP4, SULT1C2, SULT2B1, SUMO4, SUSD5, SYNGR2, SYNJ2BP, SYT13, SYT16, TAF9B, TAP1, TBC1D3, TBC1D3C, TBC1D3E, TBC1D3F, TBC1D3G, TBC1D3H, TCEANC, TCP10L, TEX38, TGFB3, THRA, TIGD6, TLCD2, TM4SF1, TMED1, TMEM202, TMEM225B, TMEM67, TMEM72, TMEM9, TMPRSS12, TNFRSF12A, TNIP2, TOMM7, TPBGL, TPM1, TRAM1, TREX2, TRIM64C, TRPC3, TTLL6, TUBB1, TVP23A, TVP23B, TXNIP, TYW3, UBR2, UBR5, UCN3, UQCC3, UQCR11, URAD, USB1, VAC14, VAMP7, VAMP8, VCAN, VDAC1, VSTM2A, WDR38, WDR45, WWP2, XKR5, XYLB, ZBTB47, ZC3H12A, ZDHHC18, ZG16, ZNF136, ZNF212, ZNF417, ZNF536, ZNF544, ZNF581, ZNF615, ZNF649, ZNF70, ZNF701, ZNF816, ZNF880, ZSCAN23
Column: 41408_2023_863_MOESM4_ESM.pdf-566-ITPR3
Caption: genome-wide CRISPR-Cas9-mediated knockout screens in haploid and diploid KBM7 cells (Fig. 4c, Supplementary Table **3**)  Supplementary Table 3

Genes (437): ABHD3, ACMSD, ACOT1, ACOT6, ADGRG7, ADH6, ADIRF, ADORA3, ADRA1A, ADTRP, AGTR2, AIFM2, AKAP14, AKIP1, ALDH1A3, ANGPTL1, ANKRD10, AP3D1, AP5M1, APOA4, APOBEC1, APOL6, ARAP2, ARHGAP23, ARHGEF16, ARHGEF2, ARK2C, ARMC10, ARRDC2, ARVCF, ASAH1, ASB14, ASB7, ASIP, ASMTL, ASPN, ATP13A2, B3GNT5, BBS7, BCL11A, BCL2L12, BCL3, BMP10, BPIFA3, BTG1, BTNL3, C12orf76, C16orf96, C1GALT1C1L, C1QTNF4, C2orf72, C2orf81, C3orf18, C6orf163, CACNA1I, CACNG3, CACNG6, CAGE1, CALCRL, CALML4, CASKIN2, CCDC142, CCDC150, CCDC50, CCDC88C, CCM2, CCSER1, CD207, CD300E, CD4, CDKAL1, CEACAM19, CFAP70, CFAP97, CFAP97D1, CFL2, CFP, CHM, CHMP4C, CHRNB4, CIITA, CLDN12, CLEC3A, CLEC7A, CLK1, CNTNAP2, COL3A1, COL9A1, COL9A3, COMP, CORO6, COX4I2, CPB1, CRHR1, CRYM, CT83, CTCFL, CTSF, CUZD1, CWH43, CXCR6, CYP20A1, CYP2D6, DCANP1, DDC, DECR2, DEFA1, DEFA1B, DEFA3, DHRS1, DLG4, DNAJC25, DNAJC25-GNG10, DNASE2B, DPYSL5, DUSP14, EBAG9, EGLN2, EIF2AK1, ELMOD1, ENAM, EPPIN-WFDC6, EPS15L1, ERBB3, ERMAP, EVC2, EXD2, F2RL3, FAM120A, FAM135A, FAM174A, FAM193A, FBXL18, FBXL2, FCER1A, FDXACB1, FHOD3, FKBP15, FMC1, FMOD, FN1, FRK, FRYL, GAB3, GABRE, GLYR1, GMPR, GOLIM4, GPC4, GPHN, GPR141, GPR173, GPR34, GPRASP3, GRAP, GRK4, GSAP, GSTA4, H2AJ, HECW2, HIF3A, HINT1, HMGN1, HOXA3, HOXB4, HS3ST1, HSPA13, IFI27, IFNA16, IFT172, IGF2BP3, IGFBP3, IGSF21, IL17B, IL1RAPL1, IL7R, ILK, ING4, INPP5D, IQCE, IQCJ, IRAK4, ITGA5, ITGB1BP1, JADE2, KANK2, KCNG3, KCNN1, KCTD18, KDELR1, KHDRBS3, KLHDC4, KLRD1, KLRG1, KMT5B, KRTAP3-1, KRTAP3-3, LAMA4, LAMB1, LAMTOR5, LCE3D, LRRC17, LRRC26, LRRC34, LRRC37B, LRRC3B, LRRTM3, LSMEM2, LUC7L, LY75-CD302, LZTS2, MACC1, MAIP1, MAN2B2, MAP3K15, MARVELD1, MCRIP2, MEOX1, MFSD8, MINDY1, MIP, MOB3C, MPC1, MPC1L, MPDZ, MS4A6E, MSMB, MTMR8, MTX3, MUC1, MUC15, MYH8, MYL4, MYO5A, NDNF, NDST1, NDST4, NEO1, NFASC, NFIX, NGB, NHSL3, NID1, NKX2-8, NLRX1, NPIPB7, NPR1, NRBF2, NRG4, NTS, NUMB, NUTM1, OCIAD2, OPRL1, OR10Z1, OR4A47, OR4K13, OR5AP2, OR5K1, OR5T1, OR6C65, OSBP2, OSBPL2, P2RY6, PCDHGB6, PDHB, PDHX, PDZK1, PDZRN3, PHACTR2, PHGDH, PHLPP2, PI16, PID1, PITX1, PLA2G12A, PLAGL1, PLEKHB1, PLTP, PLXNA2, POPDC3, PPM1M, PPP1R26, PRAG1, PRAMEF15, PSENEN, PSORS1C1, PTCD2, PTGFR, PTPRA, PTPRR, PXDN, RAB11FIP2, RAET1L, RAP1GAP2, RASAL2, RASGRP3, RASL10B, RASSF5, RBP1, RD3, REC8, RHEBL1, RIMOC1, RIPOR1, RMDN3, RNF13, RNF144A, RNF169, RNF207, ROGDI, S1PR3, SAA2-SAA4, SACK1C, SCN4B, SEC11C, SEC14L6, SELENOW, SEPTIN10, SERINC1, SERPINA12, SERPINB5, SERTAD1, SERTM1, SETD6, SHISA9, SHPRH, SIGLEC6, SIRT5, SIX2, SLC10A5, SLC25A16, SLC26A5, SLC35D3, SLC37A2, SLC37A3, SLC44A3, SLC4A11, SLC9A6, SLC9A8, SMIM9, SOWAHA, SOX13, SPACA5, SPACA5B, SPARCL1, SPATA24, SPATA46, SPATA6, SPECC1, SPECC1L, SPNS3, SPRR3, SRARP, STARD3, STX11, STX3, SUCLG2, SUSD4, SYTL1, SYTL3, SYTL4, SZRD1, TAPBPL, TBATA, TBC1D3D, TBC1D3L, TBXA2R, TC2N, TENM1, TEX48, TEX50, TFAP2E, TFR2, TGM3, THOP1, THSD7A, TMEM158, TMEM181, TMEM182, TMEM192, TMEM212, TMEM38A, TMEM97, TNFRSF11A, TNFRSF18, TNMD, TOR1A, TOR1B, TP53, TP53AIP1, TRAPPC3L, TRAPPC6B, TRIM60, TRIML1, TROAP, TSGA13, TTC38, TTLL10, TUT4, TXNDC2, TXNDC5, UBE2Q2, UBE2R2, UEVLD, USP44, USP46, VAMP3, VAPB, VASH2, VAT1, VPREB1, VSNL1, VSTM2L, VXN, WDFY1, WNT2B, XAGE2, XPNPEP1, ZAR1, ZBTB39, ZBTB41, ZCCHC24, ZFP42, ZKSCAN4, ZNF140, ZNF365, ZNF398, ZNF420, ZNF461, ZNF560, ZNF607, ZNF681, ZNF705D, ZNF737, ZNF771, ZPBP2
Column: 41408_2023_863_MOESM4_ESM.pdf-567-TAB1
Caption: genome-wide CRISPR-Cas9-mediated knockout screens in haploid and diploid KBM7 cells (Fig. 4c, Supplementary Table **3**)  Supplementary Table 3

Genes (441): ABCB11, ABCC3, ABHD17C, ABHD2, ABL2, ACACB, ACTBL2, ACTRT1, ADAT1, ADGRD1, ADGRL1, ADRA2A, AGT, AK3, AK8, AKNA, ALDH3B1, ALPK3, AMPD3, ANO4, ANXA8L1, AP1G2, APIP, ARF3, ARID4A, ASAH2, ASAH2B, ASB4, ATF2, ATG4D, ATP4A, ATP6V0E2, ATXN7L1, BACH2, BBS2, BCL11B, BEND4, BICDL1, BIVM-ERCC5, BRI3BP, BTBD17, C16orf95, CATSPERG, CCDC136, CCL11, CD7, CDC42EP1, CDH1, CDPF1, CEACAM21, CEP290, CFAP141, CFAP57, CHAT, CHST2, CLDN15, CLDND1, CLEC17A, COL2A1, COL6A1, COXFA4L3, CPNE5, CRACR2B, CREB3L2, CRK, CRLF3, CRYZL2P-SEC16B, CSF1, CSNK1G2, CSNK1G3, CTAGE9, CTSL, CYB5A, CYSTM1, DAB2, DAPK2, DCAF17, DCAF6, DDIAS, DDO, DEF6, DEPDC7, DFFB, DHRS11, DKK1, DLEU7, DNAH11, DNAJB8, DNAJC27, DPPA2, DRAM2, DRC8, DRC9, DSE, DSEL, DSP, E2F2, EBLN1, EEF1A2, EGLN3, EHD4, EIF4EBP1, ELAC1, ELAVL2, EMID1, EML4, ENTPD1, EPC1, EPHB4, EPHX3, ESAM, ESYT1, EXT2, EXTL1, F13A1, FADS3, FAM111A, FAM124A, FAM13B, FAM89A, FAM91A1, FEZF2, FGF16, FGFBP1, FHIP1A, FOXL2, FUNDC2, FUT8, GALNT14, GARIN6, GAS1, GAST, GFRA1, GLDC, GNB1, GORASP1, GPR37, GPR39, GRB7, GRHL1, GSTM4, GSX2, GUCD1, H1-1, H1-3, HCAR1, HCN3, HDGFL1, HIBADH, HMMR, HOMER1, HOMER3, HOXA9, HRNR, HSPB3, HSPBP1, ID4, IFFO2, IL17REL, ILDR2, IMMP2L, INSYN2B, IQCC, IQUB, ITPRIP, JPT1, KCND3, KCNIP2, KCNJ2, KCNK4, KCNQ3, KCTD10, KIAA0319, KIAA1217, KIAA1549L, KIF17, KLHDC8A, KLHL23, KRT73, KRTAP10-2, KRTAP10-5, KRTAP12-2, KRTAP23-1, KRTAP27-1, L3MBTL4, LAIR2, LEUTX, LGALS2, LHX6, LILRA1, LMBR1L, LRCH2, LRP1, LRP3, LRRC20, LSM14B, LYPLA2, LZIC, MAFF, MAP2K5, MAP6, MAPK7, MDFIC, MEGF8, MELTF, METAP1D, METRNL, METTL22, MGAT4C, MIGA1, MIPOL1, MITF, MKNK2, MLKL, MME, MON1A, MTFR1, MXD1, MYADM, MYCBP2, MYCN, MYF5, MYH7, MYO10, MYO1F, MYOZ2, MYPOP, NAGLU, NAPB, NCAM1, NECAB2, NELL1, NFATC2, NFIA, NKX2-2, NLGN4X, NMRK1, NPHS2, NPS, NSD3, OAT, OGFR, OLIG1, OR14J1, OR1J1, OR1L1, OR2T6, OR4D11, OR51A7, OR52K2, OR52N5, OR5D14, OR6K2, OR6M1, OSBPL6, OSBPL7, OSMR, P2RY8, PAPLN, PARP12, PATE2, PBX1, PCED1B, PCSK4, PGBD5, PHOSPHO2-KLHL23, PIANP, PIN4, PIP4K2B, PLA2G4B, PLD4, PLEK, PLEKHG6, PLGLB1, PLGLB2, PLPPR1, POPDC2, PPIL3, PPP6R2, PPTC7, PRG2, PRRC2B, PSEN2, PSME1, PTAFR, PTPRM, PTTG2, PURB, PUSL1, RAB28, RAB3A, RAD54B, RAI2, RAMP1, RAX, RBM15B, RDX, REN, RFX5, RGMA, RGS10, RIT1, RMDN1, RNASE12, RNF139, RP1L1, RPS4Y2, RRM2B, RRP1B, RSPH1, RSPO4, SCAMP5, SCN2A, SDK2, SEC16B, SEMA4B, SEPTIN14, SERPINE3, SERTAD2, SIGLEC8, SIL1, SLAMF9, SLC10A4, SLC16A14, SLC1A7, SLC22A1, SLC22A10, SLC25A21, SLC27A2, SLC3A1, SLC44A5, SLC5A4, SLC5A5, SLC66A1, SOBP, SOHLH2, SOX4, SPAG17, SPAG9, SPANXN3, SPINK9, SSPN, STAMBPL1, STARD10, STBD1, STXBP6, SWAP70, SYCP1, SYCP2L, SYNPO2, TAAR2, TACR2, TBC1D3B, TBX1, TBX15, TBX6, TCF21, TCHHL1, TEAD2, TGFA, THAP6, TLCD5, TM4SF20, TMC7, TMEM106C, TMEM14C, TMEM151A, TMEM176A, TMEM255B, TMEM63A, TMEM80, TMOD1, TMPRSS13, TNFAIP8, TNFRSF10C, TNFRSF17, TOR3A, TRMT1L, TRPM5, TSC22D1, TSHZ2, TSTD2, TTC22, TTC24, TTC32, TTC7A, TXLNA, TYW5, UBAC1, UBASH3B, UCP1, ULBP2, UQCRHL, USP17L12, USP17L15, USP17L17, USP17L19, USP17L21, USP17L22, USP17L24, USP17L25, USP17L26, USP17L27, USP17L28, USP17L29, USP17L30, USP17L5, USP30, VCF2, VDR, WASHC2A, WDR27, WFDC11, WNT7A, XKR8, XPO4, ZAR1L, ZBTB32, ZBTB33, ZC3H7B, ZC3HAV1L, ZDHHC16, ZFYVE16, ZIC3, ZNF134, ZNF182, ZNF221, ZNF232, ZNF256, ZNF277, ZNF345, ZNF350, ZNF366, ZNF416, ZNF563, ZNF579, ZNF594, ZNF678, ZNF709, ZNF85, ZNF891
Column: 41408_2023_863_MOESM4_ESM.pdf-568-LASP1
Caption: genome-wide CRISPR-Cas9-mediated knockout screens in haploid and diploid KBM7 cells (Fig. 4c, Supplementary Table **3**)  Supplementary Table 3

Genes (441): AAK1, ABI3BP, ACCS, ACKR2, ACTR1B, ACTR6, ADAMTS2, ADAP1, ADGRV1, ADRA2B, ADSS1, AGO1, AHSA1, ALDH3A1, ALX1, AMIGO2, AMPH, ANHX, ANKRD1, ANO2, ANTXR1, AP1S2, APOA2, APOLD1, AQP12A, AQP3, ARHGAP12, ARHGAP29, ARHGAP31, ARIH2, ARK2N, ARL13B, ARL17A, ARL17B, ARL2BP, ARMH2, ASTE1, ATP11C, ATXN7L2, AVPR1A, BICRA, C12orf75, C8B, C8orf74, CA1, CALCR, CALML6, CALY, CAPN13, CARHSP1, CATSPER2, CBARP, CBLC, CCDC127, CCDC160, CCDC27, CCDC78, CCL24, CCN1, CCNE1, CCR8, CD160, CD163L1, CD177, CDC16, CDC5L, CDCP2, CDK5R2, CENPW, CER1, CERS3, CFAP92, CGB7, CHPT1, CIMAP3, CLDN34, CLEC4D, CLEC5A, CMC4, COL20A1, COQ8A, COXFA4L2, CP, CPZ, CREBZF, CRHBP, CSKMT, CSMD1, CT47A1, CT47A10, CT47A11, CT47A12, CT47A2, CT47A3, CT47A4, CT47A5, CT47A6, CT47A7, CT47A8, CT47A9, CTSA, DCD, DCUN1D5, DDIT4, DGAT2, DHX34, DIABLO, DISP3, DNAI2, DNAJB9, DNAJC14, DNAJC16, DND1, DOCK1, DOCK11, DOK7, DPH7, DUSP15, EBF3, ELF3, EMX2, ENTREP1, EPHA6, EPSTI1, ERBB2, ERF, EXD1, EZHIP, FAM107A, FAM110D, FAM153A, FAM161B, FAM47C, FAM47E, FAM47E-STBD1, FAM50B, FASTKD3, FBLN5, FBXW10, FBXW8, FFAR2, FGD6, FGF18, FOXD2, FOXJ2, FSCB, FXR2, GABBR1, GAGE12J, GALC, GALNT10, GBP1, GBP4, GFOD1, GGACT, GGTLC2, GLCCI1, GNGT2, GOLGA6L4, GOLGA6L9, GPD1, GPR132, GPR85, GRIP2, GRTP1, GUCA2A, HBQ1, HDAC2, HDDC2, HIPK1, HIPK3, HLA-DOA, HMGCLL1, HORMAD2, IFITM10, IFNA1, IFNA21, IFT56, IGSF10, IL12B, IL17F, IL17RC, IL18RAP, INSL5, IQCJ-SCHIP1, IRAK1BP1, IRS2, ITGAD, ITLN2, JARID2, JUNB, KASH5, KCNJ12, KCTD7, KLF4, KLHL13, KLHL3, KRT82, KRTAP9-6, KRTCAP3, LAG3, LAMA2, LCE2B, LCN12, LEF1, LGR6, LNPK, LOC102723475, LOC105376722, LRCH1, LRCH4, LRP11, LRRC18, LRRN4CL, LY75, LYPD1, MAFA, MAGEA1, MAGEC2, MAML2, MAN1A1, MAOA, MAP3K11, MASP2, MB21D2, MGARP, MGLL, MIA2, MNS1, MOAP1, MOB1A, MOGAT2, MORC2, MT1H, MTCL2, MTRF1, MUC4, MXI1, MYCL, MYH14, MYH2, MYH4, NECTIN3, NEDD8-MDP1, NEURL1, NHERF4, NHSL1, NKPD1, NPIPB6, NPIPB8, NPIPB9, NR1H4, NRM, NUDT10, NUDT13, NUDT6, OPCML, OR10H4, OR12D2, OR13C8, OR2A42, OR2D3, OR4D1, OR4D2, OR51B2, OR5B12, OR5H6, OR6S1, OR6X1, OSTF1, OTOS, PABPC1L2A, PABPC1L2B, PAGE1, PANK3, PDCD2L, PDPR, PGA5, PHF2, PIERCE1, PIK3C2B, PIK3R6, PIM3, PITPNA, PLA2G12B, PLA2G7, PLAAT3, PLD5, PLEKHA8, POC5, POLI, POLM, POU5F1B, PPFIA1, PPIL6, PPL, PPP1R13B, PPP1R3D, PRAMEF11, PRAMEF4, PRICKLE1, PRKCE, PRPF3, PRR23C, PRR23D1, PRR23D2, PRR29, PSG3, PSG6, PSKH1, PSMD5, PXYLP1, PYROXD2, QRICH2, RAB3IP, RAB43, RANBP6, RAPGEF5, RASA4, RASA4B, RASSF3, RBP4, RBP5, RCN2, RETREG2, RETREG3, RGS20, RND2, RNF11, RNF41, RPS27L, RPS6KA6, RUMY2, S100A1, SAA2, SAMD15, SAMD7, SAP30L, SCAMP2, SDSL, SEMA3E, SEMA5A, SERPINH1, SH3BGRL, SLAMF8, SLC12A6, SLC16A12, SLC17A3, SLC30A4, SLC35E2B, SLIRP, SMARCC2, SMOX, SNCB, SNX20, SNX3, SNX9, SPAST, SPATA9, SPINK4, SPO11, SPSB1, SRGN, SSUH2, ST8SIA2, STAT6, STMN4, STRBP, SYBU, SYNJ2BP-COX16, TAAR1, TAS1R2, TAS2R39, TASOR2, TBC1D8, TCL1B, TESPA1, TEX29, TIGD3, TKFC, TLNRD1, TLR4, TMED3, TMEM131L, TMEM150B, TMEM176B, TMPRSS15, TNKS, TNS1, TOX3, TPD52L2, TPGS2, TRMT11, TSHZ3, TSPAN4, TSPO, TSPY2, TSSK4, TTC29, TUBA3C, TULP3, TYRP1, UBE2D2, UBE2F, UBQLN3, UNC93B1, USP12, USP17L10, USP17L11, USP17L18, USP17L20, USP21, VAV2, VCX3B, VIPR1, WASF1, WDR41, WDR49, WFDC10A, ZBTB6, ZDHHC11, ZDHHC4, ZFAND1, ZNF107, ZNF248, ZNF286A, ZNF337, ZNF483, ZNF526, ZNF541, ZNF557, ZNF616, ZNF624, ZNF658, ZNF705B, ZNF736, ZNF77, ZNF777, ZNF785, ZNF878, ZSCAN29
Column: 41408_2023_863_MOESM4_ESM.pdf-569-KRTAP10-1
Caption: genome-wide CRISPR-Cas9-mediated knockout screens in haploid and diploid KBM7 cells (Fig. 4c, Supplementary Table **3**)  Supplementary Table 3

Paper: PMC10247733 (part 1 of 15)
